Paper: PMC9131900
Source: Rummagene, which extracts columns of genes from supplementary tables. Genes are given as human symbols even where the study used another organism, and not in the table's order.

Column: advancesADV2021006565-suppl1.txt--Hugo_Symbol; advancesADV2021006565-suppl1.txt--Transcript_HGNC
Caption: Click here for additional data file
Genes (29): DDX41, NRAS, STAG2, BCORL1, MPL, PPM1D, CHEK2, U2AF1, IDH2, SF3B1, ETV6, CUX1, JAK2, IDH1, CBL, SH2B3, EZH2, KMT2A, TP53, ASXL1, RAD21, SRSF2, ATM, RUNX1, DNMT3A, TET2, NF1, PHF6, ZRSR2
